Paper: PMC12752039
Gene lists read by software from the paper's tables and supplementary files (Rummagene). Names were converted to human gene symbols, whatever the organism studied; row order is not kept.

Column: 12896_2025_1071_MOESM4_ESM.xlsx-Annotation-MyList; 12896_2025_1071_MOESM4_ESM.xlsx-Annotation-Gene_Symbol
Genes (475): ABHD3, ABI1, ACAP2, ACBD6, ACER3, ACTR2, ACTR3, ADAM17, ADAR, ADK, AFF1, AGTPBP1, AKAP13, AKT3, ANKRD17, ANKRD22, ANKRD44, ANTXR2, AP3B1, APP, ARB2A, ARFGEF1, ARHGAP10, ARHGAP15, ARHGAP31, ARID1B, ARID2, ARID5B, ARIH1, ARL15, ARL8B, ASAP1, ASCC3, ASPH, ASXL2, ATF6, ATG7, ATP6V1A, ATP6V1H, ATXN1, ATXN7, ATXN7L1, AVL9, B4GALT1, B4GALT5, BABAM2, BACH1, BASP1, BAZ1A, BBX, BIRC6, BMP2K, BRAF, BRD10, BTAF1, BTBD7, C9orf72, CAB39, CACUL1, CAMK2D, CAST, CCDC91, CCNY, CD274, CD44, CD46, CD47, CD48, CD53, CD74, CDC42SE2, CDK13, CDK14, CDKAL1, CEP170, CERS6, CERT1, CHCHD3, CHST11, CLASP1, CLASP2, CLIC4, CNOT1, CNOT2, CNOT4, CNTLN, COA1, COG5, COMMD10, COP1, CPEB4, CPNE8, CREBBP, CTNNA1, CTNNB1, CTSS, CUL1, CXCL9, CYB5R4, CYBB, CYRIA, CYRIB, DAPK1, DAPP1, DDHD1, DENND1A, DENND5A, DGKH, DIAPH2, DIP2B, DISC1, DLG1, DNAJC1, DOCK10, DOCK2, DOCK4, DOCK8, DPYD, DTNB, DTNBP1, DUSP10, DYM, DYRK1A, EEA1, EFR3A, EIF4G3, ELF1, ELF2, ELL2, ELMO1, EPC1, EPS15, EPSTI1, ERBIN, ERC1, ERP44, ETV6, EVI5, EXOC2, EXOC4, FAF1, FAM120B, FAM168A, FAR1, FARS2, FBXL17, FBXO11, FBXW11, FBXW7, FCHSD2, FER, FHIT, FIG4, FMN1, FMNL2, FNDC3A, FNDC3B, FNIP1, FNIP2, FOXN2, FOXN3, FOXP1, FRMD4A, FRMD4B, FRYL, FTO, FYB1, G3BP1, GAB2, GALK2, GALNT2, GBF1, GCH1, GCNT2, GLS, GM2A, GNA13, GNAQ, GNB4, GPATCH8, GPD2, GPHN, GRB2, GRK3, GSAP, GSK3B, GTF2F2, HERC4, HIF1A, HIPK3, HNRNPC, IDO1, IFI44L, IMMP2L, INVS, IQGAP1, IQGAP2, IRF2, ITFG1, ITPR1, ITPR2, JAK1, JAK2, JMJD1C, KANSL1, KANSL1L, KCMF1, KCNMA1, KDM4C, KDM6A, KIAA0319L, KIF13A, KMT2C, KYNU, LACTB, LARP4B, LCOR, LCORL, LPP, LPXN, LRBA, LRCH1, LRMDA, LRRFIP2, LYN, MAML2, MANBA, MAP3K2, MAPKAP1, MARCHF1, MARCHF7, MBD5, MBNL1, MCOLN2, MCTP1, MDFIC, MED13L, MEF2A, MITF, MKLN1, MLLT10, MOB1B, MT-ATP6, MT-CO1, MT-CO2, MT-CO3, MTDH, MTMR3, MYCBP2, MYO5A, N4BP2L2, NBN, NCEH1, NCK1, NCOA1, NCOA2, NF1, NFAT5, NFE2L2, NFKB1, NIPBL, NLK, NOTCH2, NPL, NR3C1, NRIP1, NRP2, NSMCE2, NSRP1, NT5C2, OSBPL1A, OSBPL9, PALM2AKAP2, PAN3, PARP11, PARP8, PCM1, PCNX1, PDE4B, PDE4DIP, PDLIM5, PDSS2, PHC3, PHF21A, PHKB, PIAS1, PICALM, PIK3AP1, PIP4K2A, PLA2G7, PLCL2, PLD1, PLEKHA2, PLEKHM3, PLPP3, PLSCR1, PLXDC2, PPA1, PPFIA1, PPP1R12A, PPP2R2A, PPP3CC, PRKAG2, PSMA6, PSMD1, PSPC1, PTBP3, PTEN, PTPN1, PTPN2, PTPRC, PTPRJ, PUM2, QKI, QTMAN, RAB10, RAB2A, RAB3GAP1, RAB7A, RAB8B, RABGAP1L, RAD51B, RAF1, RAP1A, RAP1B, RAPGEF2, RASSF3, RB1, RBM47, RBMS1, RC3H1, RDX, RERE, RFTN1, RGL1, RNF111, RNF13, RNF130, RNF144B, RNF19A, RPS6KC1, RSF1, RSRC1, RSU1, RTN4, RUFY3, RUNX1, SBF2, SCAF8, SCARB2, SCFD1, SDCBP, SDCCAG8, SENP6, SESTD1, SETD5, SFMBT2, SFT2D2, SGK3, SGMS1, SHOC2, SIK3, SKAP2, SLC1A3, SLC25A13, SLC30A4-AS1, SLC38A6, SLC39A11, SLC39A8, SLC41A2, SLC8A1, SLC9A9, SLCO3A1, SLMAP, SMAD2, SMAP2, SMURF1, SND1, SNTB1, SNX10, SNX14, SOAT1, SOD2, SOS1, SPECC1L, SPIDR, SPPL3, SPRED1, STAG1, STARD13, STAT1, STAU2, STIM1, STK3, STK4, STOM, STRN3, STX7, SUMF1, SUSD6, SYK, TAB2, TANK, TAOK3, TAX1BP1, TBC1D5, TBC1D9, TBCK, TBL1XR1, TCF12, TCF4, TENT2, TET2, TFEC, TLK1, TMCC1, TMEM165, TMOD3, TNFAIP8, TNFSF13B, TNIK, TNRC6A, TOP1, TRA2A, TRIM33, TRIO, TRIP12, TRPS1, TTC17, UBE2E1, UBE2E2, UBE2W, UBE3C, UBR3, USO1, USP15, USP25, USP3, USP34, USP48, USP6NL, UVRAG, VAV3, VOPP1, VPS13B, VPS41, VPS8, VRK2, VTI1A, WAC, WDFY1, WDFY3, WDR11, WDR7, WDR70, WIPF1, WNK1, WTAP, WWOX, ZBTB20, ZC3H12C, ZCCHC7, ZEB2, ZFAND3, ZFR, ZNF148, ZNF207, ZNF267, ZNF277, ZNF292, ZNF407, ZNF438, ZNF644, ZNRF2, ZSWIM6

Column: 12896_2025_1071_MOESM5_ESM.xlsx-Annotation-MyList
Genes (877): A4GALT, ABHD17C, ABTB2, ABTB3, ACHE, ACOD1, ACOT4, ACP2, ACSL1, ACTA2, ACTR3C, ADAM19, ADAM8, ADAMDEC1, ADAMTS14, ADAMTS4, ADAR, ADGRE1, ADGRE5, ADGRG3, ADIRF, ADM, ADORA2A, ADPGK, AHCYL2, AIFM2, AIM2, AK4, ALAS1, ALDH1A2, AMER1, AMOTL2, AMPD3, ANGPTL6, ANK2, ANKLE1, ANKLE2, ANKRD13A, ANKRD22, ANKRD29, ANKRD33B, ANO9, ANPEP, ANXA3, AP5B1, APBA2, APBB2, APOBEC3A, APOBEC3B, APOBEC3F, APOBEC3G, APOL1, APOL2, APOL3, APOL4, APOL6, APOO, AQP9, ARAP2, ARHGAP20, ARID5A, ARID5B, ARL5B, ARNT2, ASPHD2, ASS1, ATF3, ATF5, ATL1, ATP10A, ATP13A2, ATP6V0A2, AUTS2, AZIN2, B4GALT5, BAMBI, BASP1, BATF2, BATF3, BAZ1A, BBC3, BCAR1, BCL2A1, BCL2L14, BCL9L, BIRC3, BMAL2, BMP2, BOC, BRIP1, BSPRY, BTG1, BTG3, C17orf58, C17orf67, C19orf12, C1QB, C1QTNF1, C1R, C1RL, C1S, C1orf122, C1orf21, C4A, C5orf15, CA12, CALHM6, CAMK1G, CAMK2A, CASP5, CASP7, CASZ1, CAVIN1, CBLN3, CBR3, CBX6, CCDC50, CCDC71L, CCDC88B, CCL1, CCL15, CCL18, CCL19, CCL20, CCL23, CCL3, CCL3L1, CCL4, CCL4L2, CCL5, CCL7, CCL8, CCNA1, CCND1, CCR5, CCR7, CCRL2, CD1D, CD274, CD300E, CD300H, CD38, CD40, CD44, CD48, CD6, CD80, CD83, CDC42EP1, CDKL1, CDKN1A, CDKN2D, CEACAM3, CEMIP, CES1, CFAP161, CFB, CGAS, CGNL1, CHAC1, CHI3L1, CHI3L2, CHIT1, CHMP4C, CHMP5, CHPF, CHRNA1, CHST11, CHST2, CKAP4, CKB, CLCF1, CLEC4D, CLEC4E, CLEC6A, CLIC4, CLSTN3, CLU, CMPK2, CNIH4, CNP, COBL, COCH, COL1A1, COLQ, COXFA4L3, CR1L, CRISPLD1, CRISPLD2, CSF2RB, CSF3, CSRNP1, CSRNP2, CSRP2, CTSL, CTTN, CUL1, CXCL1, CXCL10, CXCL11, CXCL12, CXCL13, CXCL2, CXCL3, CXCL5, CXCL8, CXCL9, CXCR5, CYB5A, CYP1B1, CYP27B1, CYP7B1, CYSLTR2, DAPP1, DDX60, DDX60L, DENND1B, DENND5A, DHRS13, DHX58, DNAJA1, DNAJC6, DRAM1, DTX2, DTX3L, DUSP1, DUSP5, DYRK3, EBF4, EBI3, ECE1, EDARADD, EDEM1, EDN1, EGLN3, EHD1, EID3, EIF2AK2, ELF4, ELOVL7, ENDOD1, ENPP2, ENPP4, EPB41L4A, EPOP, EPSTI1, EREG, ERO1A, ETV7, EXOC3L4, EZH2, FAM124A, FAM177A1, FAM20A, FAM219A, FAM241A, FAM8A1, FANCL, FAS, FBXO6, FCAMR, FCRL6, FERMT2, FFAR2, FILIP1L, FLOT2, FOSL1, FOXP2, FPR2, FUT4, FUT7, FZD1, FZD7, G0S2, GADD45G, GBP1, GBP2, GBP3, GBP4, GBP5, GBP6, GBP7, GCC2, GCH1, GCNT4, GEM, GFAP, GFPT2, GGH, GGT5, GJA4, GJB2, GK, GLT1D1, GMPR, GNG11, GOLM1, GP1BA, GPA33, GPC5, GPD2, GPR132, GPR157, GPR31, GPR68, GPR84, GPRC5A, GRAMD1A, GRIN2D, GRIN3A, GRINA, GSDMD, GTF2E2, GTPBP1, GUCY1A1, GZMB, H1-0, H2AC6, H2BC11, H2BC12, H2BC21, H4C8, HAPLN3, HCAR2, HCAR3, HELB, HELZ2, HERC5, HERC6, HESX1, HIVEP1, HIVEP2, HLA-DOB, HMSD, HS3ST3A1, HS3ST3B1, HSD11B1, HSH2D, HSPA2, ICAM1, ID3, IDO1, IDO2, IER3, IER5, IFI27, IFI35, IFI44L, IFI6, IFIH1, IFIT1, IFIT2, IFIT3, IFIT5, IFITM1, IFITM2, IFITM3, IGF2BP2, IGFBP3, IGFBP6, IGFBP7, IL10, IL10RA, IL15, IL15RA, IL19, IL1B, IL1RN, IL20RB, IL21R, IL27, IL2RA, IL2RG, IL31RA, IL32, IL3RA, IL4I1, IL6, IL7, IL7R, ILDR1, INHBA, INSIG2, INSL3, IRF1, IRF4, IRF6, IRF7, ISG15, ISG20, ITGA1, ITGA10, ITGA5, ITGAL, ITGB3, ITGB7, ITGB8, ITK, ITPR3, ITPRIP, JAG1, JAK2, JAK3, JDP2, JUNB, JUND, KCNJ15, KCNJ2, KCTD14, KCTD17, KDM4D, KIAA0040, KIFC3, KIR2DL4, KL, KLF5, KLF6, KLF9, KLHDC7B, KLK10, KPNA5, KREMEN1, KRT7, KRT8, KYNU, L2HGDH, LACTB, LAD1, LAG3, LAMA3, LAMB3, LAMP3, LAP3, LBP, LCP2, LEMD2, LGALS3BP, LHFPL2, LHFPL6, LILRB1, LIMK2, LIPM, LMNB1, LRG1, LRP10, LRP12, LRRC61, LRRFIP2, LRRK2, LY6E, LY75, LYN, LYSMD2, MACROH2A2, MAGEF1, MAMLD1, MAOA, MAP1LC3A, MAP3K7CL, MAP3K8, MARCHF3, MARCHF9, MARCKSL1, MARVELD2, MBOAT7, MCL1, MCOLN2, MDGA1, MDK, MEFV, MEI1, MELK, MET, MGST1, MICALL1, MMP1, MMP10, MMP12, MMP14, MMP19, MMP25, MMP3, MMP7, MN1, MOV10, MREG, MS4A1, MSANTD3, MSC, MT1A, MT1E, MT1F, MT1G, MT1H, MT1HL1, MT1M, MT1X, MT2A, MTF1, MTHFD2, MUC1, MUCL1, MX1, MX2, MXD1, MYEOV, MYH11, MYO10, MYO1G, MYO7B, MYPOP, N4BP2L1, NAB1, NAMPT, NBN, NCF1, NECTIN2, NECTIN4, NEURL3, NFE2L3, NFKB2, NFKBIA, NFKBIE, NFKBIZ, NIBAN1, NIPAL4, NKG7, NKX3-1, NLRC5, NNMT, NOCT, NOD2, NOTCH4, NR1H3, NR2F6, NR4A2, NR4A3, NRSN2, NT5C3A, NT5E, NTN1, NUAK2, NUB1, NUDCD1, NUPR1, OAS2, OAS3, OASL, ODC1, OPTN, OR2I1, OSM, OSMR, OSR2, OTUD1, OVOL1, P2RX7, PALLD, PALM2AKAP2, PANX1, PARP10, PARP12, PARP9, PAX5, PCNX1, PDCD1LG2, PDE4B, PDGFA, PDGFRL, PDPN, PDSS1, PFKFB3, PFKP, PGAP1, PHF11, PHLDA2, PI3, PIF1, PIM1, PIM3, PIWIL4, PLA1A, PLAAT4, PLAT, PLAUR, PLCB4, PLEK2, PLEKHA7, PLEKHF1, PLEKHG2, PLEKHG3, PLEKHN1, PLEKHO1, PLK3, PLOD2, PLSCR1, PLSCR4, PM20D2, PML, PNMA2, PNRC1, POGLUT3, PPA1, PPIC, PPM1K, PPP1R16B, PPP3CC, PPTC7, PRF1, PRKAR2B, PROCR, PSAT1, PSMA6, PSMB9, PSME1, PSME2, PSTPIP2, PTCHD4, PTGER2, PTGER4, PTGES, PTGIR, PTGS2, PTPN1, PTPN2, PTPRF, PVR, PXYLP1, RAB30, RALA, RAPGEF2, RASSF4, RBP5, RCAN1, RCN1, RDH14, RDX, RELA, RELB, RFTN1, RFX2, RGS16, RGS9, RHBDF2, RHEBL1, RHOH, RHPN1, RIGI, RIPK2, RIPOR3, RMI2, RND3, RNF114, RNF144B, RNF149, RNF19B, RNF24, ROBO1, RRAS, RSAD2, RTP4, RUNX1, RUNX2, S100A12, S100A3, S100A8, SAA1, SAMD10, SAMD9L, SAV1, SBNO2, SCG3, SDC4, SECTM1, SELENOM, SELENOW, SEMA3A, SEMA3C, SEMA4B, SEMA4D, SEPTIN4, SERPINA1, SERPINB4, SERPINB7, SERPINB9, SERPING1, SGCB, SGPP2, SH2B2, SH2D2A, SH3PXD2B, SHFL, SHISA4, SIGLEC10, SIPA1L1, SLAMF1, SLAMF7, SLAMF8, SLC1A2, SLC1A4, SLC22A4, SLC24A3, SLC25A22, SLC25A28, SLC25A4, SLC2A6, SLC30A1, SLC31A2, SLC35F2, SLC37A1, SLC37A3, SLC38A5, SLC39A8, SLC41A2, SLC6A12, SLC7A11, SLC7A5, SLC8A3, SLC9B2, SLCO3A1, SLCO4A1, SLCO5A1, SLPI, SMAD7, SMAP2, SMARCA1, SMCO4, SMIM10, SNX10, SNX20, SOCS1, SOCS2, SOCS3, SOD2, SOX5, SP110, SP140, SPATC1, SPHK1, SPOCK2, SPPL2A, SPSB1, SPTB, SQOR, SRI, SRSF12, SSTR2, ST3GAL2, STAMBPL1, STAP1, STAP2, STAT1, STAT4, STK17A, STOM, STOML1, STRIP2, STX11, SVEP1, SYNGR3, SYNPO, SYNPO2, SYT11, TANC1, TAP1, TAP2, TBC1D22B, TBC1D9, TBKBP1, TBX21, TCAF2, TCF7L1, TCHH, TDRD7, TEAD4, TEDC1, TENT4A, TFPI2, TFRC, TGIF2, TGM2, THNSL2, TIAM2, TIFA, TIMP1, TJP1, TJP2, TLE1, TLNRD1, TLR8, TM4SF1, TMCC2, TMEM114, TMEM132A, TMEM171, TMEM176A, TMEM217, TMEM268, TMEM38B, TMEM63B, TMPRSS13, TNF, TNFAIP3, TNFAIP6, TNFRSF10A, TNFRSF18, TNFRSF9, TNFSF10, TNFSF13B, TNFSF9, TNIK, TNIP1, TNIP2, TNIP3, TOR1B, TP53BP2, TPBG, TPST1, TRADD, TRAF1, TRAF3IP2, TRAFD1, TRANK1, TREH, TRIM22, TRIM46, TRIP10, TRPA1, TSC22D1, TSPAN13, TSPAN3, TSPAN33, TTC39B, TXN, TYMP, UBD, UBE2L6, UBE2Z, ULK2, UNC5C, USP11, USP12, USP13, USP18, USP6NL, UTS2B, VAMP5, VCAM1, VDR, VEGFA, VILL, VOPP1, VPS9D1, VRK2, WARS1, WDR54, WDR86, WNT5A, WTAP, XAF1, XIRP1, XRN1, YBX3, YES1, YRDC, ZBP1, ZBTB10, ZBTB46, ZC3H12A, ZDHHC9, ZMYND15, ZNF277, ZNF366, ZNF462, ZNF740, ZNFX1, ZSWIM4

Column: 12896_2025_1071_MOESM5_ESM.xlsx-Annotation-Gene_Symbol
Genes (878): A4GALT, ABHD17C, ABTB2, ABTB3, ACHE, ACOD1, ACOT4, ACP2, ACSL1, ACTA2, ACTR3C, ADAM19, ADAM8, ADAMDEC1, ADAMTS14, ADAMTS4, ADAR, ADGRE1, ADGRE5, ADGRG3, ADIRF, ADM, ADORA2A, ADPGK, AHCYL2, AIFM2, AIM2, AK4, ALAS1, ALDH1A2, AMER1, AMOTL2, AMPD3, ANGPTL6, ANK2, ANKLE1, ANKLE2, ANKRD13A, ANKRD22, ANKRD29, ANKRD33B, ANO9, ANPEP, ANXA3, AP5B1, APBA2, APBB2, APOBEC3A, APOBEC3B, APOBEC3F, APOBEC3G, APOL1, APOL2, APOL3, APOL4, APOL6, APOO, AQP9, ARAP2, ARHGAP20, ARID5A, ARID5B, ARL5B, ARNT2, ASPHD2, ASS1, ATF3, ATF5, ATL1, ATP10A, ATP13A2, ATP6V0A2, AUTS2, AZIN2, B4GALT5, BAMBI, BASP1, BATF2, BATF3, BAZ1A, BBC3, BCAR1, BCL2A1, BCL2L14, BCL9L, BIRC3, BMAL2, BMP2, BOC, BRIP1, BSPRY, BTG1, BTG3, C17orf58, C17orf67, C19orf12, C1QB, C1QTNF1, C1R, C1RL, C1S, C1orf122, C1orf21, C4A, C5orf15, CA12, CALHM6, CAMK1G, CAMK2A, CASP5, CASP7, CASZ1, CAVIN1, CBLN3, CBR3, CBX6, CCDC50, CCDC71L, CCDC88B, CCL1, CCL15, CCL18, CCL19, CCL20, CCL23, CCL3, CCL3L1, CCL4, CCL4L2, CCL5, CCL7, CCL8, CCNA1, CCND1, CCR5, CCR7, CCRL2, CD1D, CD274, CD300E, CD300H, CD38, CD40, CD44, CD48, CD6, CD80, CD83, CDC42EP1, CDKL1, CDKN1A, CDKN2D, CEACAM3, CEMIP, CES1, CFAP161, CFB, CGAS, CGNL1, CHAC1, CHI3L1, CHI3L2, CHIT1, CHMP4C, CHMP5, CHPF, CHRNA1, CHST11, CHST2, CKAP4, CKB, CLCF1, CLEC4D, CLEC4E, CLEC6A, CLIC4, CLSTN3, CLU, CMPK2, CNIH4, CNP, COBL, COCH, COL1A1, COLQ, COXFA4L3, CR1L, CRISPLD1, CRISPLD2, CSF2RB, CSF3, CSRNP1, CSRNP2, CSRP2, CTSL, CTTN, CUL1, CXCL1, CXCL10, CXCL11, CXCL12, CXCL13, CXCL2, CXCL3, CXCL5, CXCL8, CXCL9, CXCR5, CYB5A, CYP1B1, CYP27B1, CYP7B1, CYSLTR2, DAPP1, DDX60, DDX60L, DENND1B, DENND5A, DHRS13, DHX58, DNAJA1, DNAJC6, DRAM1, DTX2, DTX3L, DUSP1, DUSP5, DYRK3, EBF4, EBI3, ECE1, EDARADD, EDEM1, EDN1, EGLN3, EHD1, EID3, EIF2AK2, ELF4, ELOVL7, ENDOD1, ENPP2, ENPP4, EPB41L4A, EPOP, EPSTI1, EREG, ERO1A, ETV7, EXOC3L4, EZH2, FAM124A, FAM177A1, FAM20A, FAM219A, FAM241A, FAM8A1, FANCL, FAS, FBXO6, FCAMR, FCRL6, FERMT2, FFAR2, FILIP1L, FLOT2, FOSL1, FOXP2, FPR2, FUT4, FUT7, FZD1, FZD7, G0S2, GADD45G, GBP1, GBP2, GBP3, GBP4, GBP5, GBP6, GBP7, GCC2, GCH1, GCNT4, GEM, GFAP, GFPT2, GGH, GGT5, GJA4, GJB2, GK, GLT1D1, GMPR, GNG11, GOLM1, GP1BA, GPA33, GPC5, GPD2, GPR132, GPR157, GPR31, GPR68, GPR84, GPRC5A, GRAMD1A, GRIN2D, GRIN3A, GRINA, GSDMD, GTF2E2, GTPBP1, GUCY1A1, GZMB, H1-0, H2AC6, H2BC11, H2BC12, H2BC21, H2BC5, H4C8, HAPLN3, HCAR2, HCAR3, HELB, HELZ2, HERC5, HERC6, HESX1, HIVEP1, HIVEP2, HLA-DOB, HMSD, HS3ST3A1, HS3ST3B1, HSD11B1, HSH2D, HSPA2, ICAM1, ID3, IDO1, IDO2, IER3, IER5, IFI27, IFI35, IFI44L, IFI6, IFIH1, IFIT1, IFIT2, IFIT3, IFIT5, IFITM1, IFITM2, IFITM3, IGF2BP2, IGFBP3, IGFBP6, IGFBP7, IL10, IL10RA, IL15, IL15RA, IL19, IL1B, IL1RN, IL20RB, IL21R, IL27, IL2RA, IL2RG, IL31RA, IL32, IL3RA, IL4I1, IL6, IL7, IL7R, ILDR1, INHBA, INSIG2, INSL3, IRF1, IRF4, IRF6, IRF7, ISG15, ISG20, ITGA1, ITGA10, ITGA5, ITGAL, ITGB3, ITGB7, ITGB8, ITK, ITPR3, ITPRIP, JAG1, JAK2, JAK3, JDP2, JUNB, JUND, KCNJ15, KCNJ2, KCTD14, KCTD17, KDM4D, KIAA0040, KIFC3, KIR2DL4, KL, KLF5, KLF6, KLF9, KLHDC7B, KLK10, KPNA5, KREMEN1, KRT7, KRT8, KYNU, L2HGDH, LACTB, LAD1, LAG3, LAMA3, LAMB3, LAMP3, LAP3, LBP, LCP2, LEMD2, LGALS3BP, LHFPL2, LHFPL6, LILRB1, LIMK2, LIPM, LMNB1, LRG1, LRP10, LRP12, LRRC61, LRRFIP2, LRRK2, LY6E, LY75, LYN, LYSMD2, MACROH2A2, MAGEF1, MAMLD1, MAOA, MAP1LC3A, MAP3K7CL, MAP3K8, MARCHF3, MARCHF9, MARCKSL1, MARVELD2, MBOAT7, MCL1, MCOLN2, MDGA1, MDK, MEFV, MEI1, MELK, MET, MGST1, MICALL1, MMP1, MMP10, MMP12, MMP14, MMP19, MMP25, MMP3, MMP7, MN1, MOV10, MREG, MS4A1, MSANTD3, MSC, MT1A, MT1E, MT1F, MT1G, MT1H, MT1HL1, MT1M, MT1X, MT2A, MTF1, MTHFD2, MUC1, MUCL1, MX1, MX2, MXD1, MYEOV, MYH11, MYO10, MYO1G, MYO7B, MYPOP, N4BP2L1, NAB1, NAMPT, NBN, NCF1, NECTIN2, NECTIN4, NEURL3, NFE2L3, NFKB2, NFKBIA, NFKBIE, NFKBIZ, NIBAN1, NIPAL4, NKG7, NKX3-1, NLRC5, NNMT, NOCT, NOD2, NOTCH4, NR1H3, NR2F6, NR4A2, NR4A3, NRSN2, NT5C3A, NT5E, NTN1, NUAK2, NUB1, NUDCD1, NUPR1, OAS2, OAS3, OASL, ODC1, OPTN, OR2I1, OSM, OSMR, OSR2, OTUD1, OVOL1, P2RX7, PALLD, PALM2AKAP2, PANX1, PARP10, PARP12, PARP9, PAX5, PCNX1, PDCD1LG2, PDE4B, PDGFA, PDGFRL, PDPN, PDSS1, PFKFB3, PFKP, PGAP1, PHF11, PHLDA2, PI3, PIF1, PIM1, PIM3, PIWIL4, PLA1A, PLAAT4, PLAT, PLAUR, PLCB4, PLEK2, PLEKHA7, PLEKHF1, PLEKHG2, PLEKHG3, PLEKHN1, PLEKHO1, PLK3, PLOD2, PLSCR1, PLSCR4, PM20D2, PML, PNMA2, PNRC1, POGLUT3, PPA1, PPIC, PPM1K, PPP1R16B, PPP3CC, PPTC7, PRF1, PRKAR2B, PROCR, PSAT1, PSMA6, PSMB9, PSME1, PSME2, PSTPIP2, PTCHD4, PTGER2, PTGER4, PTGES, PTGIR, PTGS2, PTPN1, PTPN2, PTPRF, PVR, PXYLP1, RAB30, RALA, RAPGEF2, RASSF4, RBP5, RCAN1, RCN1, RDH14, RDX, RELA, RELB, RFTN1, RFX2, RGS16, RGS9, RHBDF2, RHEBL1, RHOH, RHPN1, RIGI, RIPK2, RIPOR3, RMI2, RND3, RNF114, RNF144B, RNF149, RNF19B, RNF24, ROBO1, RRAS, RSAD2, RTP4, RUNX1, RUNX2, S100A12, S100A3, S100A8, SAA1, SAMD10, SAMD9L, SAV1, SBNO2, SCG3, SDC4, SECTM1, SELENOM, SELENOW, SEMA3A, SEMA3C, SEMA4B, SEMA4D, SEPTIN4, SERPINA1, SERPINB4, SERPINB7, SERPINB9, SERPING1, SGCB, SGPP2, SH2B2, SH2D2A, SH3PXD2B, SHFL, SHISA4, SIGLEC10, SIPA1L1, SLAMF1, SLAMF7, SLAMF8, SLC1A2, SLC1A4, SLC22A4, SLC24A3, SLC25A22, SLC25A28, SLC25A4, SLC2A6, SLC30A1, SLC31A2, SLC35F2, SLC37A1, SLC37A3, SLC38A5, SLC39A8, SLC41A2, SLC6A12, SLC7A11, SLC7A5, SLC8A3, SLC9B2, SLCO3A1, SLCO4A1, SLCO5A1, SLPI, SMAD7, SMAP2, SMARCA1, SMCO4, SMIM10, SNX10, SNX20, SOCS1, SOCS2, SOCS3, SOD2, SOX5, SP110, SP140, SPATC1, SPHK1, SPOCK2, SPPL2A, SPSB1, SPTB, SQOR, SRI, SRSF12, SSTR2, ST3GAL2, STAMBPL1, STAP1, STAP2, STAT1, STAT4, STK17A, STOM, STOML1, STRIP2, STX11, SVEP1, SYNGR3, SYNPO, SYNPO2, SYT11, TANC1, TAP1, TAP2, TBC1D22B, TBC1D9, TBKBP1, TBX21, TCAF2, TCF7L1, TCHH, TDRD7, TEAD4, TEDC1, TENT4A, TFPI2, TFRC, TGIF2, TGM2, THNSL2, TIAM2, TIFA, TIMP1, TJP1, TJP2, TLE1, TLNRD1, TLR8, TM4SF1, TMCC2, TMEM114, TMEM132A, TMEM171, TMEM176A, TMEM217, TMEM268, TMEM38B, TMEM63B, TMPRSS13, TNF, TNFAIP3, TNFAIP6, TNFRSF10A, TNFRSF18, TNFRSF9, TNFSF10, TNFSF13B, TNFSF9, TNIK, TNIP1, TNIP2, TNIP3, TOR1B, TP53BP2, TPBG, TPST1, TRADD, TRAF1, TRAF3IP2, TRAFD1, TRANK1, TREH, TRIM22, TRIM46, TRIP10, TRPA1, TSC22D1, TSPAN13, TSPAN3, TSPAN33, TTC39B, TXN, TYMP, UBD, UBE2L6, UBE2Z, ULK2, UNC5C, USP11, USP12, USP13, USP18, USP6NL, UTS2B, VAMP5, VCAM1, VDR, VEGFA, VILL, VOPP1, VPS9D1, VRK2, WARS1, WDR54, WDR86, WNT5A, WTAP, XAF1, XIRP1, XRN1, YBX3, YES1, YRDC, ZBP1, ZBTB10, ZBTB46, ZC3H12A, ZDHHC9, ZMYND15, ZNF277, ZNF366, ZNF462, ZNF740, ZNFX1, ZSWIM4
